Paper: PMC5025555 (part 11 of 25)
Source: Rummagene, which extracts columns of genes from supplementary tables. Genes are given as human symbols even where the study used another organism, and not in the table's order.

Column: 12864_2016_3077_MOESM2_ESM.xlsx-Sheet_S5-Unnamed_66
Genes (859): ABT1, ADAM8, ADNP, ADNP2, AEBP1, AFF1, AHR, AHRR, AKNA, AKT1, ALK, ALX4, AMH, ANKRD30B, APBB1, APBB2, ARHGEF2, ARID3B, ARID5A, ARID5B, ARRB1, ARX, ASCL2, ASH1L, ASPSCR1, ATF1, ATF2, ATF3, ATF4, ATF7IP, ATOH1, ATOH8, BACH2, BARHL1, BARHL2, BARX1, BATF3, BAZ1B, BAZ2A, BCL10, BCL11B, BCL3, BCL6, BCOR, BEX1, BHLHE40, BMAL1, BMAL2, BMP7, BMPR1A, BNC1, BPTF, BRD3, BRF1, BRF2, BTG2, CAMK1D, CAMK1G, CAMK2A, CARD14, CASZ1, CAVIN1, CC2D1B, CCND1, CCND2, CCND3, CD19, CD40, CDCA4, CDCA7L, CDH1, CDK5, CDK9, CDKN2A, CDX2, CDYL, CEBPA, CEBPB, CEBPD, CEBPG, CERS2, CERS4, CERS5, CFAP20, CFLAR, CHD4, CITED1, CITED2, CITED4, CLOCK, CLU, CMIP, CNBP, CNOT7, CNOT8, COMMD7, CREB3, CREB3L1, CREB3L4, CREB5, CREBBP, CREBL2, CREBRF, CREM, CRTC1, CRY1, CSF3, CSNK2A1, CSRNP1, CTBP1, CTCF, CTDP1, CTNNB1, CTNNBIP1, CUX1, CYLD, DAB2IP, DACT2, DBP, DBX1, DDX3X, DEAF1, DEDD2, DGKQ, DIDO1, DLX1, DLX2, DLX3, DLX4, DMBX1, DMRT1, DMRTA2, DMRTB1, DPF1, DYNC2I1, DYRK2, E2F1, E2F3, E2F5, E2F6, EBF3, EBF4, EEF1A1, EGLN1, EGR1, EGR3, EGR4, ELF2, ELF3, ELF4, ELK1, ELK3, ELK4, ELOA, ELOB, EMX1, EMX2, EN1, EN2, ENDOG, ENO1, EOMES, EP300, EPAS1, ERG, ESR1, ESRRB, ETHE1, ETS2, ETV1, ETV2, ETV3, ETV4, ETV5, ETV6, EVX2, EZH2, FHL2, FIZ1, FLNA, FOS, FOSB, FOSL2, FOXA2, FOXA3, FOXB1, FOXB2, FOXC1, FOXC2, FOXD1, FOXD2, FOXD3, FOXF1, FOXF2, FOXG1, FOXI2, FOXJ1, FOXJ2, FOXJ3, FOXK1, FOXK2, FOXL2, FOXN2, FOXO1, FOXO3, FOXO4, FOXO6, FOXP1, FOXP2, FOXP4, FOXQ1, FUBP1, FZD2, GAS6, GAS7, GATA2, GATA3, GATA4, GATA5, GATA6, GATAD2A, GBX2, GFI1, GFI1B, GLI1, GLI2, GLI3, GLI4, GLIS2, GLIS3, GPBP1, GPX3, GRHL1, GRHL2, GSC, GSK3B, GSX1, GTF2A1, GTF2H5, GTF2I, GTF2IRD1, GTF3A, GTF3C1, GTF3C5, HAND1, HBP1, HCFC1, HDAC11, HDAC7, HDAC9, HES1, HES2, HES3, HES4, HES5, HES6, HES7, HEY1, HEY2, HEYL, HHEX, HIC1, HIF3A, HIPK2, HIVEP1, HIVEP2, HIVEP3, HLF, HLX, HMBOX1, HMG20A, HMGA1, HMGA2, HMGB2, HMOX1, HMX1, HMX3, HNRNPD, HOXA1, HOXA11, HOXA7, HOXB2, HOXB4, HOXB7, HOXC12, HOXC13, HOXC4, HOXC9, HOXD1, HR, HRAS, HSF1, HTT, ID1, ID2, ID3, IKBKB, IL16, IL6, INSM1, IRAK2, IRAK3, IRF1, IRF2, IRF4, IRF5, IRF6, IRF7, IRF8, IRF9, IRX1, IRX2, IRX3, IRX4, IRX5, IRX6, ISL1, ISL2, IWS1, JAZF1, JDP2, JMY, JUN, JUNB, JUND, JUP, KAT2A, KAT2B, KAT6A, KAT6B, KAT7, KAT8, KCTD1, KCTD15, KDM1A, KDM3A, KDM5B, KIF7, KIRREL1, KLF10, KLF11, KLF12, KLF13, KLF14, KLF15, KLF16, KLF2, KLF3, KLF4, KLF5, KLF6, KLF7, KLF9, LBX1, LBX2, LCOR, LDB1, LEF1, LHX1, LHX2, LHX3, LHX4, LHX5, LHX6, LHX9, LITAF, LMO2, LMO4, LMX1B, LRP8, LZTS1, MACROH2A1, MAF, MAFA, MAFB, MAFF, MAFG, MAFK, MALT1, MAMSTR, MAP3K10, MAPK10, MAPK11, MAPK7, MAPK8, MAPK9, MAX, MAZ, MBD1, MDFI, MDFIC, MECOM, MECP2, MED13, MED24, MED27, MEF2C, MEF2D, MEIS1, MEIS2, MEIS3, MET, METTL21A, MGA, MIS18BP1, MITF, MKKS, MLLT10, MLX, MMP14, MNT, MNX1, MORF4L2, MRPL36, MRTFB, MSL3, MSX1, MSX2, MTA1, MTDH, MXI1, MYB, MYBBP1A, MYBL2, MYC, MYCN, MYD88, MYNN, MYOD1, MYOG, MYT1, MYT1L, MZF1, NAB1, NAB2, NACC2, NCOA1, NCOA6, NEUROD1, NEUROD2, NEUROG2, NF1, NFAM1, NFAT5, NFATC1, NFATC2, NFATC3, NFATC4, NFE2L1, NFE2L3, NFIA, NFIB, NFIC, NFIL3, NFIX, NFKB1, NFKB2, NFKBIA, NFKBIB, NFKBID, NFKBIZ, NFX1, NFYA, NFYC, NKX1-1, NKX1-2, NKX2-1, NKX2-2, NKX2-3, NKX2-5, NKX2-8, NKX3-2, NKX6-2, NKX6-3, NOBOX, NOCT, NOD2, NOTCH1, NOTCH2, NPAS1, NPAS2, NR1D1, NR1H2, NR2C2, NR2E1, NR2F1, NR2F2, NR2F6, NR3C1, NR3C2, NR4A1, NR4A2, NR4A3, NR5A1, NR5A2, NR6A1, NRF1, NTHL1, OCA2, OLIG1, OLIG2, OLIG3, ONECUT1, ONECUT3, ORAI1, OSR1, OTP, OTULIN, OTX1, OVOL1, OVOL2, PARP1, PARP10, PAX2, PAX3, PAX5, PAX6, PAX7, PAX8, PAX9, PBX1, PBX3, PCBD1, PCGF6, PDGFC, PDLIM1, PDX1, PEG3, PER2, PFDN1, PGR, PHC2, PHF20, PHOX2A, PIAS1, PIM1, PITX2, PKNOX1, PKNOX2, PLAGL1, PLAGL2, PLPP3, PMF1, POGZ, POLR1G, POLR2A, POLR2E, POLR2F, POU2F1, POU2F2, POU2F3, POU3F1, POU3F2, POU3F3, POU4F3, POU6F1, PPARA, PPARD, PPARGC1B, PPP1R13L, PRCC, PRDM1, PRDM14, PRDM16, PRDM5, PRKAA1, PRKCA, PRKCD, PRKCE, PRKCZ, PRKD2, PRMT2, PRNP, PROX1, PRRX1, PRRX2, PSIP1, PSMA7, PTCH1, PTF1A, PTGIS, PTHLH, PTTG1IP, PUF60, PURA, PURB, PUS1, PYDC1, RARA, RARG, RAX, RAX2, RB1CC1, RBCK1, RBFOX2, RBPJ, RCAN1, RCOR1, RCOR2, RELB, RELN, RELT, RERE, REST, RFX1, RFX3, RFX8, RGCC, RIOX2, RIPK1, RIPK2, RIPK4, RNF19A, RNF4, RPS6KA1, RPS6KA4, RPS6KA5, RREB1, RUNX3, RXRA, SALL1, SALL3, SATB2, SCAND1, SCARF1, SCRT1, SEBOX, SETD6, SF1, SGK1, SHH, SIAH1, SIK1, SIM2, SIN3A, SIRT1, SIVA1, SIX1, SIX3, SIX4, SIX5, SKI, SKOR1, SLC2A4RG, SMAD2, SMAD3, SMAD4, SMAD5, SMAD6, SMAD7, SMAD9, SMARCA4, SNAI1, SNAI2, SNAI3, SND1, SOST, SOX1, SOX10, SOX11, SOX12, SOX13, SOX14, SOX15, SOX17, SOX2, SOX21, SOX30, SOX4, SOX6, SOX8, SOX9, SP1, SP100, SP3, SP6, SP8, SPEN, SPHK1, SPIB, SRCAP, SREBF1, SREBF2, SRF, STAT4, STAT5B, STK4, SUPT3H, TACC3, TADA2A, TADA2B, TAF1B, TAF1C, TAF4, TAF6L, TBK1, TBX1, TBX15, TBX2, TBX20, TBX3, TBX5, TCEA2, TCF15, TCF20, TCF23, TCF24, TCF25, TCF3, TCF7, TCF7L1, TCF7L2, TCFL5, TEAD1, TEAD2, TEAD3, TEAD4, TEF, TFAM, TFAP2A, TFAP2B, TFAP2C, TFAP2E, TFAP4, TFCP2L1, TFDP1, TFE3, TFEB, TGFB1, TGFBR3, TGIF1, THBS1, THRB, TICAM1, TLE1, TLE4, TLX3, TNFAIP3, TNFRSF10A, TNFRSF11A, TNFSF18, TNIP2, TONSL, TP63, TP73, TRAF1, TRAF2, TRAF3, TRAF5, TRERF1, TRIB1, TRIB2, TRIM14, TRIM25, TRIM31, TRIM32, TRIM37, TRIM38, TRIM52, TRIM62, TRIM8, TRPS1, TRRAP, TSC22D1, TSC22D2, TSC22D3, TSC22D4, TSHZ1, TSHZ2, TSHZ3, TWIST1, TWIST2, UBC, UBE2I, UBE2V1, UBP1, UBTF, UNCX, URI1, USF2, VAX1, VDR, VEGFA, VENTX, VEZF1, VSX1, VSX2, WNT1, WNT3A, WNT5A, WWP2, WWTR1, XBP1, XPC, XPO1, YAF2, YAP1, YEATS4, YWHAZ, YY1, ZBTB16, ZBTB17, ZBTB20, ZBTB25, ZBTB35, ZBTB38, ZC3H12A, ZEB1, ZEB2, ZFAT, ZFHX3, ZFP36L1, ZFP36L2, ZFP42, ZFP90, ZFPM1, ZGPAT, ZHX2, ZIC2, ZIC3, ZIC5, ZKSCAN1, ZKSCAN5, ZMYM2, ZMYND8, ZNF135, ZNF148, ZNF165, ZNF213, ZNF217, ZNF23, ZNF263, ZNF267, ZNF274, ZNF281, ZNF292, ZNF311, ZNF33A, ZNF367, ZNF398, ZNF423, ZNF432, ZNF438, ZNF444, ZNF446, ZNF467, ZNF496, ZNF518B, ZNF521, ZNF611, ZNF629, ZNF630, ZNF668, ZNF7, ZNF750, ZNF789, ZNF92, ZXDA, ZXDC

Column: 12864_2016_3077_MOESM2_ESM.xlsx-Sheet_S5-Unnamed_67
Genes (450): ACOD1, ADAM8, AEBP1, AFF1, AFF4, AHR, AIM2, AKNA, ALK, ALX1, ANXA3, APEX1, ARID3A, ARID3B, ARID5A, ARID5B, ATF1, ATF3, ATF6, ATF7IP, ATG7, ATMIN, BACH1, BACH2, BARHL1, BATF, BAZ2A, BBS10, BCL3, BCL6, BCLAF1, BCOR, BHLHE40, BHLHE41, BIRC2, BMAL1, BNC1, BPTF, BRD3, BTG2, C1QBP, CAMK1D, CAMK1G, CAMK2A, CARD8, CASZ1, CC2D1B, CCDC89, CCND3, CD19, CDCA4, CDH1, CDK9, CEBPA, CEBPB, CEBPD, CERS2, CERS5, CFAP20, CFLAR, CHP2, CITED2, CITED4, CLOCK, CLU, CMIP, CNOT7, CNOT8, CREB3L4, CREB5, CREBRF, CRTC1, CRY1, CSRNP1, CTCF, CTNNBIP1, CUX1, DBP, DDX3X, DEAF1, DIDO1, DLX2, DMRT1, DMRT2, DMRTA1, DROSHA, E2F3, EEF1A1, EGR1, EGR3, EGR4, EHF, ELF2, ELF3, ELF4, ELK3, ENC1, ENO1, EP300, EPAS1, ERG, ESRRA, ETS1, ETS2, ETV1, ETV3, ETV3L, ETV4, ETV6, FLNA, FOS, FOSB, FOSL2, FOXC1, FOXE1, FOXF1, FOXF2, FOXG1, FOXJ2, FOXJ3, FOXK1, FOXK2, FOXO3, FOXP1, FUBP1, GATA3, GATA6, GATAD2A, GLI1, GLI3, GPBP1, GPBP1L1, GREM1, GRHL2, GRHL3, GSK3B, GTF2A1, GTF2I, GTF2IRD1, GTF3C6, HAND1, HBP1, HDAC9, HES1, HES2, HES4, HIC1, HIVEP2, HIVEP3, HLF, HMGA1, HMGA2, HMGB1, HMGB2, HMOX1, HNRNPD, HNRNPK, HOXA1, HOXA2, HOXA4, HOXB1, HOXC13, HOXC4, HOXC9, HSF1, HTT, ID1, ID2, ID3, IL16, IL33, IL6, IRF1, IRF2, IRF5, IRF6, IRF7, IRX1, IRX4, IRX5, IVNS1ABP, IWS1, JUN, JUNB, JUND, JUP, KAT5, KAT6A, KAT7, KAT8, KCTD1, KDM3A, KDM5B, KLF10, KLF11, KLF14, KLF3, KLF4, KLF5, KLF6, KLF9, LDB1, LMO4, LMX1A, LMX1B, LZTR1, LZTS1, MAF, MAFB, MAFF, MALT1, MAP3K7, MAPK10, MAPK11, MAX, MAZ, MECOM, MED13, MED27, MED30, MEF2C, MEF2D, MEIS2, MET, MGA, MID1, MLX, MNT, MNX1, MORF4L2, MRPL36, MRTFB, MSX2, MXI1, MYC, MZF1, NAA15, NAB1, NCOA6, NFAT5, NFATC3, NFATC4, NFE2L1, NFE2L3, NFIA, NFIB, NFIC, NFIL3, NFKB1, NFKB2, NFKBIA, NFKBIE, NFKBIZ, NFX1, NFYC, NKX2-6, NOD1, NOD2, NOTCH1, NPAS2, NPAS4, NPM1, NR1D1, NR2F1, NR2F2, NR3C1, NR3C2, NR4A1, NR4A2, NR4A3, NR6A1, ORAI1, OTULIN, PAX8, PCGF2, PDGFC, PDLIM1, PELI1, PER1, PER2, PFDN1, PHF20, PIAS1, PIDD1, PIM1, PITX1, PITX3, PKD1, PKHD1, PKNOX1, PLAGL2, PMF1, POGZ, POLR1G, POLR2F, POU3F1, POU3F2, POU3F4, POU5F1B, PPP1R13L, PRCC, PRDM1, PRKCQ, PRNP, PSMA6, PTCH1, PTEN, PTHLH, PTTG1IP, PURA, RAB23, RAD23B, RAF1, RB1, RBFOX2, RCOR1, REL, RELB, RELT, RERE, RFX1, RFX3, RFX8, RGCC, RIPK1, RIPK2, RIPK4, RPS6KA1, RPS6KA5, RXRA, SALL1, SGK1, SIAH1, SIK1, SIM1, SIRT1, SIVA1, SIX5, SMAD2, SMAD3, SMAD6, SMAD7, SMARCB1, SNAI2, SNAPC2, SND1, SOX10, SOX12, SOX2, SOX9, SP1, SP3, SP4, SP8, SPEN, SREBF1, SRF, STAT5A, STK4, STRN3, SUB1, SUPT3H, TAF12, TAF1B, TAF4B, TAF6L, TBPL2, TBX3, TCF20, TCF25, TCF7, TCF7L2, TEAD1, TEAD3, TEF, TFAM, TFAP2A, TFAP4, TFCP2, TFE3, TFEB, TGIF1, THBS1, THRB, TICAM1, TLE1, TLR4, TNFAIP3, TNFSF18, TP53, TP63, TRAF1, TRAF2, TRIB1, TRIB2, TRIM25, TRIM31, TRIM32, TRIM38, TRIM62, TRPS1, TSC22D2, TSC22D3, TSC22D4, TSHZ2, TTC8, TUT4, TWIST1, TWIST2, UBB, UBC, UBE2N, UBE2V1, VDR, WNT5A, WWOX, YAF2, YAP1, YEATS4, YWHAZ, ZBTB38, ZC3H12A, ZEB2, ZFAT, ZFHX3, ZFP36L1, ZFP36L2, ZFPM2, ZGPAT, ZKSCAN5, ZMYND8, ZNF140, ZNF205, ZNF217, ZNF24, ZNF263, ZNF274, ZNF280D, ZNF292, ZNF320, ZNF438, ZNF483, ZNF500, ZNF606, ZNF665, ZNF668, ZNF81, ZNF836, ZNF841, ZSCAN4

Column: 12864_2016_3077_MOESM2_ESM.xlsx-Sheet_S5-Unnamed_68
Genes (514): AATF, ABRA, ABT1, ADAM8, ADNP, ADNP2, AFF1, AFF4, AHR, AKNA, AKT1, APBB2, AR, ARHGEF2, ARID3A, ARID5A, ARID5B, ARRB2, ATF3, ATF4, ATF7IP, ATG7, BACH1, BACH2, BATF3, BAZ2A, BCL10, BCL3, BCL6, BCLAF1, BCOR, BHLHE40, BHLHE41, BIRC2, BMAL1, BMPR1A, BNC2, BRD3, CAMK1G, CAMTA2, CCND2, CCND3, CD19, CDCA4, CDK5, CDK9, CDKN2A, CDYL, CEBPB, CEBPD, CERS2, CFLAR, CHD4, CITED2, CLU, CMKLR1, CNOT7, COMMD6, CREB3, CREB3L1, CREB3L2, CREB3L4, CREB5, CREBBP, CREBRF, CREM, CRY1, CRY2, CSF3, CSRNP1, CTBP1, CTDP1, CUX1, DAP, DBP, DBX1, DDR2, DDX3X, DHX9, DLX2, DMRT1, DROSHA, DYRK2, E2F1, E2F3, EBF1, EBF3, EDA2R, EEF1A1, EGLN1, EGR1, EGR3, ELF1, ELF2, ELK3, ELK4, ELOA, EN1, ENC1, ENO1, ENPP2, EP300, EPAS1, ERCC2, ERCC4, ESRRA, ETS1, ETS2, ETV2, ETV6, EYA3, EZH2, FBXW7, FLNA, FOS, FOSB, FOSL2, FOXD2, FOXD3, FOXF1, FOXF2, FOXJ2, FOXK1, FOXK2, FOXL1, FOXN2, FOXO3, FOXP1, FOXP2, FZD4, GABPB1, GATAD2A, GLI1, GLI2, GLI3, GLI4, GLIS2, GLIS3, GPBP1, GPBP1L1, GPX3, GREM1, GRHL1, GRHL3, GTF2A1, GTF2B, GTF2H5, GTF2IRD1, HCFC1, HDAC5, HDAC7, HES1, HES4, HEY1, HIC1, HIF3A, HIVEP1, HIVEP2, HIVEP3, HLX, HMGA1, HMGA2, HNRNPK, HOXA1, HOXA3, HOXA9, HOXB1, HOXB2, HOXB4, HOXB7, HOXC4, HOXC5, HOXC9, HTT, ID1, ID2, ID3, IFI16, IKBKB, IL1B, IL6, IRF1, IRF4, IRF7, IRX1, IRX2, IRX3, IRX5, IVNS1ABP, IWS1, JUN, JUNB, JUND, KAT2B, KAT5, KAT8, KDM3A, KDM5B, KLF10, KLF11, KLF12, KLF13, KLF14, KLF15, KLF16, KLF4, KLF6, KLF7, KLF9, KRAS, LBX2, LCOR, LDB1, LDB2, LIF, LMO4, LZTS1, MACROH2A1, MAFB, MAFF, MAFG, MAFK, MALT1, MAMSTR, MAPK11, MAPK3, MAPK8, MAX, MAZ, MECP2, MED13, MED27, MEF2D, MEIS1, MEIS2, MEOX1, MESP2, MET, MID1, MMP14, MNT, MORF4L2, MRPL36, MRTFA, MSC, MSL3, MSRB2, MSX2, MTDH, MXI1, MYC, MYNN, MYOCD, NAB1, NAB2, NACC2, NCOA1, NCOA6, NCOR1, NFAT5, NFATC1, NFATC2, NFATC3, NFATC4, NFE2L1, NFE2L3, NFIA, NFIB, NFIC, NFIL3, NFIX, NFKB1, NFKB2, NFKBIA, NFKBID, NGF, NLK, NOCT, NOD1, NOD2, NPAS2, NPM1, NR1D1, NR1H2, NR2C1, NR2C2, NR2F1, NR2F2, NR3C1, NR4A2, NR4A3, NR5A2, NR6A1, ORAI1, ORC6, PATZ1, PAX6, PAX8, PDGFC, PDLIM1, PEG3, PER1, PFDN1, PHC2, PHF20, PHTF2, PIAS4, PIM1, PKD1, PLPP3, POGZ, POU5F1B, PPARA, PPARD, PPARGC1B, PPP1R13L, PRCC, PRDM1, PRDM5, PRKAA1, PRKCA, PRKCD, PRKCE, PRKD1, PRKD2, PRMT2, PRNP, PRRX1, PRRX2, PSMA7, PTCH1, PTGIS, PTHLH, RARA, RARG, RASSF1, RBFOX2, RBPJ, RCOR1, RCOR2, REL, RELB, RERE, RFX1, RFX8, RIPK1, RNF10, RORA, RUNX2, RXRA, SALL1, SATB2, SCMH1, SF1, SFRP4, SGK1, SIAH1, SIRT1, SIX1, SIX2, SIX3, SIX5, SKOR1, SLC2A4RG, SMAD4, SMAD6, SMAD7, SMARCA5, SNAI1, SNAI2, SND1, SOX12, SOX17, SOX9, SP1, SP3, SPEN, SREBF1, SRF, SRI, STAT1, STAT3, STAT6, STK4, STRN3, SUB1, SUPT3H, TAB2, TACC1, TACC3, TADA2A, TAF1C, TAF4, TAF6L, TBL1X, TBPL1, TBPL2, TBX15, TBX2, TBX3, TBX5, TBX6, TCEA2, TCF25, TCF3, TCF4, TCF7L2, TCFL5, TEAD1, TEAD2, TEAD3, TEAD4, TEF, TFAM, TFAP4, TFB1M, TFE3, TFEB, TGFB1, TGFBR3, TGIF1, TGIF2, THBS1, THRB, TICAM1, TLE1, TLE4, TLR9, TNFAIP3, TNFRSF10A, TNFSF11, TNFSF18, TNFSF4, TONSL, TRAF2, TRAF3, TRERF1, TRIB1, TRIB2, TRIM22, TRIM25, TRIM31, TRIM32, TRIM38, TRIM62, TRIM8, TRPS1, TSC22D2, TSC22D3, TSC22D4, TSHZ1, TSHZ2, TSHZ3, TTC8, TULP4, TWIST1, TWIST2, UBC, UBE2I, UBE2V1, UBR5, UBTF, USF2, VEGFA, VEZF1, WNT2, XBP1, YAF2, YAP1, YBX1, YEATS4, YWHAZ, YY1, ZBTB1, ZBTB16, ZBTB17, ZBTB20, ZBTB35, ZBTB38, ZBTB4, ZC3H12A, ZEB1, ZEB2, ZFHX3, ZFHX4, ZFP36L1, ZFP36L2, ZFPM1, ZHX2, ZHX3, ZKSCAN5, ZMYM2, ZMYND8, ZNF213, ZNF217, ZNF219, ZNF274, ZNF281, ZNF292, ZNF302, ZNF311, ZNF320, ZNF396, ZNF436, ZNF438, ZNF496, ZNF518B, ZNF521, ZNF622, ZNF628, ZNF630, ZNF668, ZNF696, ZXDC

Column: 12864_2016_3077_MOESM2_ESM.xlsx-Sheet_S5-Unnamed_69
Genes (447): ABT1, ADNP, ADNP2, AFF4, ANKRD1, APEX1, ARID5A, ARID5B, ARRB1, ASH1L, ASPSCR1, ATF1, ATF3, ATF7IP, ATG7, BACH1, BACH2, BAZ1B, BAZ2A, BBS10, BCL10, BCL3, BCL6, BCLAF1, BCOR, BHLHE40, BHLHE41, BIRC2, BMAL1, BMAL2, BNC1, BRD3, BRF2, CARD8, CBX5, CC2D1B, CCND1, CCND2, CCND3, CD19, CD36, CDCA7L, CDK5, CDK9, CDKN2A, CDYL, CEBPB, CEBPD, CEP162, CFLAR, CHD4, CITED2, CMIP, CNOT7, CNOT8, CREB3, CREB3L2, CREB3L4, CREBBP, CREBRF, CREM, CRTC3, CRY1, CSNK2A1, CSRNP1, CTBP1, CTDP1, CTNNB1, CTNND1, CUX1, DBP, DDX3X, DIDO1, DLX2, DPRX, DYRK2, E2F3, EEF1A1, EGLN1, EGR1, EGR3, ELF1, ELF2, ELF4, ELK3, ELK4, EMX2, ENC1, ENO1, EPAS1, ERC1, ERCC1, ERCC4, ERG, ETS1, ETV1, ETV2, ETV6, FHL2, FLNA, FOS, FOSB, FOSL2, FOXC1, FOXC2, FOXJ2, FOXK2, FOXL1, FOXO1, FOXO3, FOXP1, GABPB1, GATA2, GATA6, GBX2, GLI1, GLI3, GLIS3, GPBP1, GRHL1, GTF2A1, GTF2H1, GTF2H5, HCFC1, HDAC7, HDAC9, HES1, HES4, HEY1, HHEX, HIC1, HIF3A, HIVEP1, HIVEP2, HIVEP3, HMG20A, HMGA2, HMGB1, HMOX1, HNRNPK, HOXA11, HOXA2, HOXA4, HOXA6, HOXA9, HOXB4, HOXB7, HOXC9, HOXD1, HOXD9, HRAS, HTT, ICAM1, ID1, ID2, ID3, IL1B, IL6, IRF1, IRF2, IRF7, IRX5, IWS1, JUN, JUNB, JUND, JUP, KAT2B, KAT5, KCTD15, KDM3A, KLF10, KLF11, KLF13, KLF14, KLF15, KLF16, KLF2, KLF4, KLF6, KLF7, KLF9, KRAS, LBX2, LCOR, LDB1, LDB2, LMO4, LRP8, MAF, MAFB, MAFF, MAFG, MAFK, MAMSTR, MAP3K10, MAPK11, MAPK3, MAPK8, MAZ, MBD1, MDFIC, MECP2, MEF2C, MEF2D, MEIS2, MET, METTL21A, MID1, MIS18BP1, MKKS, MLX, MNT, MRPL36, MRTFB, MSL3, MSRB2, MTDH, MTF2, MTPN, MXI1, MYBL2, MYC, MYCN, MYNN, NAA15, NAB1, NAB2, NACC2, NCOA1, NCOA6, NEUROD1, NFAT5, NFATC1, NFATC2, NFATC3, NFE2L1, NFE2L3, NFIA, NFIB, NFIC, NFIL3, NFKB1, NFKB2, NFKBIA, NFKBID, NFKBIE, NFYA, NFYC, NKX2-6, NKX6-3, NLK, NOCT, NOD1, NOD2, NOTCH1, NPAS2, NR1D1, NR1D2, NR2C1, NR2C2, NR2F1, NR3C1, NR3C2, NR4A2, NR4A3, NR5A2, NR6A1, NTRK1, ORAI1, OSR1, OTULIN, PARD6A, PATZ1, PAX6, PCGF2, PDGFC, PDLIM1, PELI1, PER1, PER2, PFDN1, PFDN4, PHC2, PHF20, PKNOX1, PLPP3, POGZ, POLR2E, POU5F1B, PPARD, PRCC, PRKCD, PRKCE, PRKCH, PRMT2, PRNP, PROX1, PTCH1, PTEN, PTHLH, PTTG1IP, RARA, RBL2, RBPJ, RCOR1, REL, RELA, RELB, RELN, RELT, RERE, REST, RFX1, RFX4, RFX8, RGCC, RIPK1, RIPK2, RNF10, RNF4, RORA, RPS3, RPS6KA1, RUNX1T1, RXRA, SATB2, SCARF1, SGK1, SIAH1, SIK1, SIM1, SIN3A, SIX4, SIX5, SKOR1, SLC2A4RG, SMAD2, SMAD3, SMAD6, SMAD7, SMARCA4, SMARCA5, SNAI1, SOX12, SOX17, SOX2, SOX21, SOX4, SP100, SP3, SPEN, SRCAP, SREBF1, SRF, STAT5A, TACC1, TAF10, TAF4, TAF6L, TAL1, TBPL1, TBX1, TBX18, TCF25, TCF3, TCF4, TCF7L2, TEAD1, TEAD2, TEAD4, TEF, TFAP4, TFB1M, TFEB, TGFBR3, TGIF1, THBS1, TLE1, TLR9, TNFAIP3, TNFRSF10A, TNFRSF11A, TNFRSF4, TNFSF18, TRADD, TRAF2, TRAF3, TRIB1, TRIB2, TRIM25, TRIM62, TRIM8, TSC22D2, TSC22D4, TSHZ1, TXN, UBC, UBE2V1, UBR5, UBTF, USF2, VAV1, VEGFA, VEZF1, WWP2, WWTR1, XRCC6, YEATS4, YWHAZ, YY1, ZBTB1, ZBTB20, ZBTB35, ZBTB38, ZBTB4, ZC3H12A, ZEB1, ZFAT, ZFHX3, ZFHX4, ZFP36L1, ZFP36L2, ZFPM2, ZHX2, ZKSCAN5, ZMYND8, ZNF205, ZNF217, ZNF251, ZNF263, ZNF274, ZNF311, ZNF345, ZNF367, ZNF423, ZNF436, ZNF438, ZNF496, ZNF500, ZNF518B, ZNF630, ZNF668, ZNF696, ZNF770, ZNF92, ZXDA

Column: 12864_2016_3077_MOESM2_ESM.xlsx-Sheet_S5-Unnamed_70
Genes (528): AATF, ABT1, ADAM8, ADNP, ADNP2, AFF4, AHCTF1, AHR, ANKRD1, APBB2, ARHGAP35, ARHGEF2, ARID3A, ARID5A, ARID5B, ARRB1, ASH1L, ASPSCR1, ATF1, ATF3, ATF4, ATMIN, ATOH8, BACH1, BACH2, BARHL1, BATF3, BAZ2A, BBS10, BCL10, BCL3, BCL6, BCLAF1, BCOR, BHLHE40, BHLHE41, BIRC2, BMAL1, BMAL2, BNC2, BRD3, BTG2, CAMK1D, CAMK1G, CARD8, CAVIN1, CBX5, CCDC89, CCND1, CCND2, CCND3, CD19, CD34, CD36, CDCA4, CDCA7L, CDK5, CDK9, CDKN2A, CDYL, CEBPB, CEBPD, CEP162, CERS5, CFLAR, CHD4, CITED2, CITED4, CLU, CMIP, CNOT7, CNOT8, CREB3L2, CREB3L4, CREB5, CREBBP, CREM, CRTC3, CRY1, CSF3, CSNK2A1, CSRNP1, CTCF, CTDP1, CTNNBIP1, CTNND1, CUX1, DAB2IP, DAP, DBP, DBX1, DDX3X, DHX9, DLX2, DMRT1, DMTF1, E2F3, EBF3, EEF1A1, EGR1, EGR3, ELF1, ELF4, ELK3, ELK4, ELOA, ENC1, ENO1, EOMES, EP300, EPAS1, ERC1, ERCC4, ERG, ETS1, ETS2, ETV1, ETV2, ETV6, FBXW7, FLNA, FOS, FOSB, FOSL2, FOXA2, FOXC1, FOXC2, FOXF1, FOXI1, FOXJ2, FOXK2, FOXL1, FOXO1, FOXO3, FOXO6, FOXP1, FOXS1, FUBP1, FZD4, FZD6, GABPB1, GATA2, GATA3, GATA6, GATAD2A, GLI1, GLI3, GLIS2, GLIS3, GPBP1, GPBP1L1, GPX3, GRHL1, GSK3B, GTF2A1, GTF2B, GTF2H1, GTF2H5, GTF2I, GTF2IRD1, GTF3C1, HBP1, HCFC1, HDAC5, HDAC7, HES1, HES4, HEY1, HHEX, HIC1, HIF1A, HIF3A, HIVEP1, HIVEP2, HLX, HMG20A, HMGA2, HMGB1, HMOX1, HNRNPD, HNRNPK, HOXA11, HOXA2, HOXA3, HOXA4, HOXB1, HOXB4, HOXB7, HOXC9, HOXD1, HOXD8, HRAS, HSF4, HTT, ICAM1, ID1, ID2, ID3, IKBKB, IL33, IL6, IRAK3, IRF1, IRF2, IRF7, IVNS1ABP, JAZF1, JUN, JUNB, JUND, JUP, KAT2B, KAT5, KAT6B, KAT8, KCTD15, KDM3A, KDM5B, KIRREL1, KLF10, KLF11, KLF12, KLF13, KLF16, KLF2, KLF4, KLF6, KLF7, KLF9, LBX2, LCOR, LDB1, LDB2, LMO4, LZTR1, MAFF, MAFG, MAFK, MAMSTR, MAP3K10, MAP3K13, MAP3K7, MAPK11, MAPK8, MAX, MAZ, MECOM, MEF2C, MEF2D, MEIS2, MEOX2, MET, METTL21A, MGA, MID1, MKKS, MMP14, MNT, MRPL36, MSRB2, MTDH, MTF2, MXI1, MYC, MYNN, NAB1, NAB2, NACC2, NANOGP8, NDP, NFATC1, NFATC2, NFATC3, NFATC4, NFE2L1, NFE2L3, NFIA, NFIB, NFIC, NFIL3, NFKB1, NFKB2, NFKBIA, NFKBIE, NFX1, NFYC, NKX2-6, NKX6-3, NLK, NLRC5, NOCT, NOD1, NOD2, NOTCH1, NPAS2, NR1D1, NR1H2, NR2C2, NR2F1, NR2F6, NR3C1, NR3C2, NR4A1, NR4A2, NR4A3, NR5A2, NR6A1, NTRK1, OPTN, ORAI1, ORC6, OTULIN, PARD6A, PATZ1, PAX6, PDGFC, PDLIM1, PELI1, PER1, PER2, PFDN1, PFDN4, PHC2, PHF20, PIM1, PKNOX1, PLPP3, POGZ, POLR1G, POU4F1, POU5F1B, PPARA, PPARGC1B, PPP1R13L, PRCC, PRDM1, PRKAA1, PRKCA, PRKCD, PRKCE, PRKCH, PRKD1, PRKD2, PRMT2, PRNP, PRRX1, PTCH1, PTEN, PTGIS, PTHLH, PTTG1, PTTG1IP, RAD23B, RARA, RARG, RASSF1, RB1CC1, RBPJ, RCOR1, REL, RELA, RELN, RELT, RERE, REST, RFX3, RFX8, RGCC, RIPK1, RIPK2, RORA, RPS3, RPTOR, RXRA, SCARF1, SDCBP, SF1, SGK1, SHH, SIAH1, SIK1, SIM1, SIM2, SIN3A, SIRT1, SIX2, SIX4, SIX5, SKOR1, SMAD2, SMAD3, SMAD6, SMAD7, SMARCA4, SNAI1, SOX12, SOX17, SOX21, SOX7, SOX9, SP100, SP3, SPEN, SPHK1, SPOP, SRCAP, SREBF1, SRF, SRI, STAT1, STAT3, STAT5B, STK4, SUPT3H, TACC1, TADA2A, TADA2B, TAF6L, TAL1, TBK1, TBL1X, TBPL2, TBX18, TBX3, TCF12, TCF25, TCF4, TCF7L1, TCF7L2, TCFL5, TEAD1, TEAD2, TEAD4, TEF, TFAP2B, TFAP4, TFB1M, TGFB1, TGFBR3, TGIF1, THBS1, THRB, TLE1, TLE4, TNFAIP3, TNFRSF10A, TNFRSF11A, TNFRSF4, TNFSF11, TNFSF18, TNFSF4, TRAF1, TRAF2, TRAF3, TRAF6, TRIB1, TRIB2, TRIM22, TRIM25, TRIM27, TRIM31, TRIM38, TRIM62, TRIM8, TSC22D2, TSC22D4, TSHZ1, TSHZ2, TULP4, TUT4, TXK, UBC, UBE2I, UBE2V1, UBTF, UFL1, USF2, VEGFA, VEZF1, WFS1, WWTR1, YBX1, YEATS4, YWHAZ, YY1, ZBTB1, ZBTB16, ZBTB17, ZBTB20, ZBTB35, ZBTB38, ZBTB4, ZC3H12A, ZC3H8, ZEB1, ZFHX3, ZFHX4, ZFP36L1, ZFP36L2, ZFPM1, ZFPM2, ZHX2, ZKSCAN5, ZMYM2, ZMYND8, ZNF133, ZNF148, ZNF18, ZNF217, ZNF223, ZNF274, ZNF280D, ZNF292, ZNF302, ZNF367, ZNF384, ZNF423, ZNF436, ZNF438, ZNF496, ZNF518B, ZNF521, ZNF616, ZNF630, ZNF668, ZNF789, ZSCAN10, ZXDA

Column: 12864_2016_3077_MOESM2_ESM.xlsx-Sheet_S5-Unnamed_71
Genes (429): ADNP2, AFF4, AHRR, ANKRD1, APBB2, APEX1, ARHGEF2, ARID3A, ARID5A, ARID5B, ARRB1, ARRB2, ASH1L, ATF1, ATF4, ATF6, ATF7IP, ATG7, ATOH8, BACH1, BACH2, BATF3, BAZ2A, BCL10, BCL6, BCOR, BHLHE40, BIRC2, BMAL1, BMAL2, BPTF, BRD3, BTG2, CARD8, CASZ1, CAVIN1, CBX5, CC2D1B, CCND1, CCND2, CCND3, CD19, CD36, CDCA4, CDCA7L, CDK5, CDK9, CDYL, CEBPB, CEBPD, CEBPG, CERS5, CFLAR, CHD4, CITED2, CITED4, CMIP, CMKLR1, CNOT7, CREB3, CREB3L2, CREB3L4, CREB5, CREBBP, CREM, CRY1, CSRNP1, CTCF, CTDP1, CTNNBIP1, CTNND1, CUX1, CYLD, DBP, DBX1, DDX3X, DEDD, DHX9, DLX2, DMRT1, DRGX, DVL2, E2F3, EBF3, EEF1A1, EGLN1, EGR1, ELF1, ELF2, ELF4, ELK3, ENC1, ENO1, ENY2, EPAS1, ERC1, ERCC4, ERG, ETS1, ETS2, ETV1, ETV2, ETV6, EYA3, FBXW7, FLNA, FOS, FOSB, FOSL2, FOXA2, FOXC1, FOXC2, FOXF1, FOXJ2, FOXL1, FOXO1, FOXO3, FOXP1, FOXS1, FZD4, GABPB1, GATA2, GATA3, GATAD2A, GLI1, GLI4, GLIS3, GPBP1, GSK3B, GTF2A1, GTF2H1, GTF2H5, GTF2IRD1, HCFC1, HDAC5, HDAC7, HDAC9, HES1, HES4, HEY1, HHEX, HIC1, HIF1A, HIF3A, HIVEP1, HIVEP2, HLX, HMGA2, HMGB1, HMOX1, HNRNPD, HNRNPK, HOXA2, HOXA6, HOXB1, HOXB2, HOXB4, HOXB7, HOXD1, HOXD8, HRAS, HTT, ICAM1, ID1, ID2, ID3, IKBKB, IL6, IRF1, IRF2, IRF7, IRF8, IRX5, ISL2, IVNS1ABP, IWS1, JUN, JUNB, JUND, JUP, KAT2B, KAT6A, KCTD15, KDM3A, KLF10, KLF12, KLF15, KLF16, KLF2, KLF4, KLF6, KLF7, KLF9, LBX2, LCOR, LDB1, LMO2, LMO4, MAFF, MAFG, MAFK, MAMSTR, MAP3K7, MAPK3, MAPK8, MAZ, MECOM, MEF2C, MEF2D, MEIS2, MEOX1, MEOX2, MET, METTL21A, MID1, MKKS, MNT, MRPL36, MSRB2, MTDH, MTF2, MXI1, MYC, MYNN, NAB1, NAB2, NFAT5, NFATC1, NFATC2, NFATC4, NFE2L1, NFE2L3, NFIB, NFIL3, NFKB1, NFKB2, NFKBIA, NFKBIE, NFYC, NKX2-6, NLK, NOCT, NOD1, NOTCH1, NPAS2, NR1D1, NR1H2, NR2F1, NR2F2, NR3C2, NR4A1, NR4A2, NR4A3, NR5A2, NR6A1, NTRK1, ORAI1, OSR1, OTULIN, PARD6A, PATZ1, PAX6, PCBD1, PCGF2, PDLIM1, PELI1, PER1, PHC2, PHF20, PIAS4, PIDD1, PIM1, PLPP3, POU5F1B, PPARD, PPP1R13L, PRCC, PRKAA1, PRKCA, PRKD2, PRMT2, PRNP, PTCH1, PTTG1, PTTG1IP, RAD23B, RARA, RASSF1, RB1CC1, RBFOX2, RBPJ, RCOR1, REL, RELA, RELT, RERE, RFX1, RFX3, RFX5, RFX8, RGCC, RIPK2, RNF10, RORA, RPS3, RPS6KA1, RPS6KA5, RXRA, SALL4, SCARF1, SDCBP, SHH, SHOX2, SIK1, SIM1, SIN3A, SIX2, SIX4, SIX5, SKOR1, SMAD2, SMAD3, SMAD6, SMAD7, SNAI1, SNAPC2, SOST, SOX12, SOX21, SOX4, SP3, SPEN, SRCAP, SREBF1, SRF, STK4, SUB1, SUPT3H, TACC1, TAF4, TAF6L, TAL1, TBK1, TCF25, TCF4, TCF7L2, TCFL5, TEAD1, TEAD2, TEAD4, TEF, TFAP4, TFB1M, TFCP2, TGFBR3, TGIF1, THBS1, TLE1, TLR4, TLR9, TNFRSF11A, TNFSF18, TNFSF4, TRADD, TRAF1, TRAF3, TRIB1, TRIB2, TRIM13, TRIM25, TRIM27, TRIM38, TRIM62, TRIM8, TSC22D1, TSC22D2, TSC22D4, TSHZ1, TULP4, TUT4, UBC, UBE2V1, UBTF, UFL1, VEGFA, VEZF1, WFS1, WNT2, WWTR1, XBP1, YEATS4, YWHAZ, YY1, ZBED6, ZBTB1, ZBTB16, ZBTB17, ZBTB35, ZBTB38, ZBTB4, ZC3H12A, ZEB1, ZEB2, ZFHX3, ZFP36L1, ZFP36L2, ZFPM1, ZHX2, ZKSCAN3, ZKSCAN5, ZMYND8, ZNF148, ZNF251, ZNF274, ZNF302, ZNF311, ZNF367, ZNF436, ZNF438, ZNF496, ZNF518B, ZNF521, ZNF623, ZNF639, ZNF668, ZNF750, ZNF789, ZSCAN10, ZSCAN22

Column: 12864_2016_3077_MOESM2_ESM.xlsx-Sheet_S5-Unnamed_72
Genes (367): ABT1, ADAM8, ADNP2, AFF4, AHR, ANXA3, ARID5A, ARID5B, ARRB1, ARRB2, ASPSCR1, ATF3, BACH1, BACH2, BATF3, BCL10, BCL3, BCL6, BCLAF1, BCOR, BHLHE40, BIRC2, BMAL2, BRD3, CARD8, CASZ1, CCDC59, CCNA1, CCND1, CCND2, CCND3, CD19, CD36, CDCA4, CDCA7L, CDK9, CDYL, CEBPB, CEBPD, CEP162, CFLAR, CHD4, CITED2, CMIP, CNOT7, CNOT8, CREB3, CREB3L4, CREBBP, CREBRF, CREM, CRY1, CSRNP1, CTDP1, CTNND1, CUX1, CYTL1, DBP, DDX3X, DLX2, DMRT1, E2F3, E2F5, EEF1A1, EGR1, ELF1, ELF2, ELK3, ELK4, ENO1, EPAS1, ERG, ETS1, ETV1, ETV2, ETV6, FLNA, FOS, FOSB, FOSL2, FOXC1, FOXC2, FOXJ2, FOXK2, FOXL1, FOXN3, FOXO1, FOXO3, FOXP1, FOXP2, FZD4, GABPB1, GATA2, GATA6, GATAD2A, GBX2, GLIS3, GPBP1, GSK3B, GTF2A1, GTF2H1, HBP1, HCFC1, HDAC5, HDAC7, HDAC9, HES1, HES4, HEY1, HHEX, HIC1, HIF3A, HIPK1, HIVEP1, HIVEP2, HLX, HMG20A, HMGA2, HNRNPD, HNRNPK, HOXA4, HOXA6, HOXB4, HOXB7, HOXD1, HOXD8, HSF4, HTT, ID1, ID2, ID3, IKBKB, IL1B, IRF1, IRF2, IRF7, IVNS1ABP, IWS1, JUN, JUNB, JUND, JUP, KAT5, KAT8, KCTD15, KDM3A, KLF10, KLF11, KLF13, KLF16, KLF2, KLF4, KLF6, KLF7, KLF9, LCOR, LDB1, LDB2, LHX2, LMO2, LMO4, MAF, MAFF, MAFK, MAMSTR, MAP3K13, MAPK11, MAPK3, MAPK8, MAZ, MDFIC, MEF2C, MEF2D, MEIS2, MET, METTL21A, MID1, MID2, MIS18BP1, MNT, MRPL36, MSRB2, MSX2, MTA2, MYBL2, MYCN, MYNN, NACC2, NEUROD1, NFAT5, NFATC1, NFATC2, NFE2L1, NFIA, NFIB, NFIL3, NFKB1, NFKB2, NFKBIA, NFKBIE, NFKBIZ, NFYC, NKX2-6, NOCT, NOTCH1, NPAS2, NR1D1, NR1H2, NR2C2, NR2F1, NR2F6, NR3C1, NR3C2, NR4A2, NR4A3, NR5A2, NR6A1, NTHL1, ORAI1, ORC6, OSR1, PARD6A, PATZ1, PAX3, PAX6, PDLIM1, PELI1, PER1, PHF20, PLPP3, POGZ, POU5F1B, POU6F1, PPARGC1B, PRCC, PRKCE, PRKD1, PRKD2, PRMT2, PRNP, PROX1, PTCH1, PTTG1IP, RAB17, RARA, RB1CC1, RCOR1, REL, RELT, RERE, RFX1, RFX4, RFX8, RIPK2, RNF10, RPS3, RUNX1T1, RXRA, SDCBP, SF1, SGK1, SHH, SIK1, SIM1, SIN3A, SIRT1, SIRT6, SIX5, SKOR1, SMAD2, SMAD3, SMAD6, SNAI1, SOX12, SOX17, SOX21, SP100, SP3, SP4, SPEN, SRCAP, SREBF1, SRF, STAT5A, STAT5B, TACC1, TADA2A, TAF4, TAF6L, TAL1, TBX1, TBX18, TCF25, TCF4, TCF7L2, TEAD1, TEAD2, TEAD4, TEF, TFAP4, TFB1M, TGFBR3, TGIF1, THBS1, TICAM1, TLE1, TNFAIP3, TNFRSF10A, TNFRSF11A, TNFRSF4, TRAF2, TRIB1, TRIB2, TRIM13, TRIM25, TRIM27, TRIM62, TRIM8, TSC22D1, TSC22D2, TSHZ1, TUT4, TWIST2, TXN, UBC, UBE2N, UBTF, UFL1, USF2, VEGFA, VEZF1, WWTR1, YWHAZ, YY1, ZBTB1, ZBTB16, ZBTB38, ZBTB4, ZC3H12A, ZC3H8, ZEB1, ZFAT, ZFHX3, ZFHX4, ZFP36L1, ZFP36L2, ZFPM1, ZHX2, ZKSCAN5, ZMYND8, ZNF217, ZNF251, ZNF274, ZNF280D, ZNF292, ZNF367, ZNF398, ZNF423, ZNF438, ZNF518B, ZNF521, ZNF630, ZNF668, ZNF696, ZNF789, ZXDA, ZXDC

Column: 12864_2016_3077_MOESM2_ESM.xlsx-Sheet_S5-Unnamed_73
Genes (515): AATF, ABT1, ADAM8, ADNP2, AFF4, ANKRD1, APBB1, APBB2, AR, ARHGEF2, ARID3A, ARID3B, ARID5A, ARID5B, ARRB1, ASH1L, ASPSCR1, ATF1, ATF3, ATF4, ATF6, ATF7IP, ATG7, ATOH8, BACH1, BACH2, BARHL1, BATF3, BAZ2A, BBS10, BCL10, BCL3, BCL6, BCLAF1, BCOR, BHLHE40, BHLHE41, BIRC2, BMAL1, BMAL2, BRD3, BRF2, BTF3L4, BTG2, CARD8, CBX5, CC2D1B, CCND1, CCND2, CCND3, CD19, CD34, CD36, CDCA4, CDCA7, CDCA7L, CDK5, CDK9, CDKN2A, CDYL, CEBPB, CEBPD, CEBPG, CEP162, CERS5, CFLAR, CHD4, CITED2, CLOCK, CLU, CMIP, CMKLR1, CNOT7, CREB3L2, CREB3L4, CREB5, CREBBP, CREM, CRTC3, CRY1, CSNK2A1, CSRNP1, CTDP1, CTNNBIP1, CTNND1, CUX1, DAP, DBP, DBX1, DDX3X, DHX9, DIDO1, DLX2, DYRK2, E2F1, E2F3, EBF3, EEF1A1, EGLN1, EGR1, ELF1, ELF2, ELF4, ELK3, ELOA, ENO1, EPAS1, ERCC4, ERG, ETS1, ETS2, ETV1, ETV2, ETV6, EYA3, FBXW7, FHL2, FOS, FOSB, FOSL2, FOXC1, FOXC2, FOXE1, FOXJ2, FOXK2, FOXL1, FOXO1, FOXO3, FOXP1, FOXP2, FOXS1, FUBP1, FZD4, GABPB1, GATA2, GATA3, GATA6, GATAD2A, GBX2, GLI1, GLI3, GLIS2, GLIS3, GPBP1, GREM1, GTF2A1, GTF2B, GTF2H1, GTF2H5, HCLS1, HDAC5, HDAC7, HDAC9, HES1, HES3, HES4, HEY1, HEY2, HHEX, HIC1, HIF1A, HIF3A, HIPK2, HIVEP1, HIVEP2, HLX, HMG20A, HMGA1, HMGA2, HMGB1, HNRNPK, HOXA11, HOXA2, HOXA3, HOXA4, HOXB1, HOXB7, HOXD1, HOXD3, HRAS, HTT, ICAM1, ID1, ID2, ID3, IKBKB, IL6, IRAG1, IRAK2, IRAK3, IRF1, IRF2, IRF7, IRX5, ISL2, IVNS1ABP, IWS1, JUN, JUNB, JUND, JUP, KAT2B, KAT5, KAT6A, KAT6B, KCTD15, KDM3A, KLF10, KLF11, KLF12, KLF13, KLF14, KLF16, KLF2, KLF3, KLF4, KLF6, KLF7, KLF9, LCOR, LDB1, LDB2, LMO4, LZTR1, MAF, MAFA, MAFB, MAFF, MAFG, MAFK, MAMSTR, MAPK11, MAPK3, MAPK8, MAX, MAZ, MBD1, MDFI, MDFIC, MECOM, MED13, MED24, MEF2C, MEF2D, MEIS2, MET, METTL21A, MGA, MID1, MIS18BP1, MKKS, MLX, MNT, MORF4L2, MRPL36, MSL3, MSRB2, MTA2, MTF2, MXI1, MYC, MYCN, MYNN, NAA15, NACC2, NANOGP8, NCOA1, NCOA6, NCOR1, NEUROD1, NFAT5, NFATC1, NFATC2, NFATC3, NFE2L1, NFE2L2, NFE2L3, NFIA, NFIB, NFIC, NFIL3, NFKB1, NFKB2, NFKBIA, NFKBID, NFKBIE, NFKBIZ, NFYA, NFYC, NKX2-6, NKX6-3, NLK, NOCT, NOD1, NOD2, NOTCH1, NPAS2, NR1D1, NR1H2, NR2C1, NR2C2, NR2F1, NR2F2, NR3C1, NR3C2, NR4A1, NR4A2, NR4A3, NR5A2, NR6A1, NTRK1, ORAI1, ORC6, OSR1, OTULIN, PARD6A, PATZ1, PAX6, PBX3, PDGFC, PDLIM1, PELI1, PER1, PER2, PFDN1, PHC2, PHF20, PIAS1, PIAS4, PIDD1, PIM1, PKNOX1, PLPP3, PMF1, POLR1G, POU5F1B, PPARD, PPP1R13L, PRCC, PRKCA, PRKCD, PRKCE, PRKCH, PRKD1, PRKD2, PRMT2, PRNP, PROX1, PSMA6, PTCH1, PTEN, PTTG1IP, RAD23B, RARA, RARG, RASSF1, RBPJ, RCOR1, REL, RELA, RELN, RELT, RERE, REST, RFX3, RFX8, RGCC, RIPK1, RIPK4, RNF10, RORA, RPS3, RPS6KA1, RPS6KA5, RPTOR, RXRA, RXRB, SATB2, SCARF1, SCRT1, SGK1, SIAH1, SIK1, SIM1, SIN3A, SIRT1, SIRT6, SIX4, SIX5, SKOR1, SMAD1, SMAD2, SMAD6, SMAD7, SMARCA4, SNAI1, SOX12, SOX13, SOX17, SOX2, SOX21, SOX4, SP100, SP3, SPOPL, SRCAP, SREBF1, SREBF2, STAT5B, STK4, SUB1, SUPT3H, TACC1, TADA2A, TAF4, TAF6L, TAL1, TAX1BP1, TBK1, TBL1X, TBPL2, TBX1, TBX18, TCF25, TCF3, TCF4, TCF7L2, TCFL5, TEAD1, TEAD4, TEF, TFAP2B, TFAP4, TFB1M, TFEB, TGFBR3, TGIF1, THBS1, TICAM1, TLE1, TLR4, TNFRSF11A, TNFRSF4, TNFSF18, TNFSF4, TRAF2, TRAF3, TRIB1, TRIB2, TRIM22, TRIM25, TRIM27, TRIM62, TRIM8, TSC22D2, TSC22D3, TSC22D4, TSHZ1, TULP4, TUT4, TXN, UBC, UBE2I, UBE2V1, UBR5, UBTF, USF2, VEGFA, VEZF1, WFS1, WWTR1, YEATS4, YWHAZ, YY1, ZBTB1, ZBTB16, ZBTB17, ZBTB35, ZBTB38, ZC3H12A, ZC3H8, ZEB1, ZEB2, ZFAT, ZFHX3, ZFHX4, ZFP36L1, ZFP36L2, ZFPM1, ZFPM2, ZGPAT, ZHX2, ZKSCAN5, ZMYND8, ZNF148, ZNF217, ZNF263, ZNF274, ZNF280D, ZNF302, ZNF311, ZNF320, ZNF367, ZNF398, ZNF423, ZNF436, ZNF438, ZNF496, ZNF518B, ZNF521, ZNF630, ZNF639, ZNF668, ZNF789, ZXDC
